Paper: PMC2817747
Gene lists read by software from the paper's tables and supplementary files (Rummagene). Names were converted to human gene symbols, whatever the organism studied; row order is not kept.

Column: pone.0009122.s003.csv--Gene_Symbols
Caption: ACTB, B2M and TMED10 run in triplicate. Primer sequences are listed in the supplemental **Document S3**  Primer sequences for the genes amplified the qPCR.(0.01 MB CSV)  Click here for additional data file
Genes (137): TOP2A, TMED10, THBS2, MMP11, ERBB2, ESR1, YWHAZ, IFIT1, BGN, TM9SF2, ERBB3, CXCL1, VTCN1, DCD, MMP12, DEFA1, COL1A1, MMP20, MMP13, ANGPT2, TTF1, HOXB7, TIMP2, AR, LETMD1, S100A7, ACTB, MMP8, OAS1, CDKN1B, ECM1, PEBP1, VEGFA, PIP, NES, ETAA1, SDC1, BRMS1, RMC1, CFB, TNN, PRL, PTPN1, SPARC, MMP1, SUMF2, PROCR, SFRP1, TK1, COL8A1, B2M, MUC1, COL1A2, MYBL2, CD44, DEFA3, ERBB4, AKT1, LRRC15, TIMP1, MMP9, PLAUR, APOL1, MSLN, MMP2, MMP7, LPAR3, MGST1, CCN1, LTF, COL6A3, CTHRC1, COL3A1, COMP, PIK3CA, COL11A1, BIRC5, SCUBE2, TIMP4, TP53, SCGB2A1, ADAM12, CAV1, CDH1, PSMA5, EGFR, KLK3, LYZ, GDF15, IGF2, CYP4B1, MMP14, STC2, CALB2, CCNE1, SPP1, COL5A2, FOXA1, FN1, WFDC2, COL5A1, VCAN, AMBP, MMP3, MMP16, MIF, MMP17, TIMP3, CDX2, EPO, PGR, AGR2, TRPS1, BRCA1, NECTIN4, KRT7, KRT20, BRCA2, WT1, CSNK2A1, PRLR, FGFR2, CCN2, TNFRSF10B, XBP1, ASPN, EPOR, SRCIN1, OAS2, LCN2, PEBP4, CD274, MMP10, BUB1, GATA3, SFRP2, S100B
